Paper: PMC11081510 (part 2 of 2)
Gene lists read by software from the paper's tables and supplementary files (Rummagene). Names were converted to human gene symbols, whatever the organism studied; row order is not kept.

Column: pcbi.1012068.s015.xlsx-Genes_used_in_survival_analysis-Unnamed_8
Genes (1135): A2M ABCA1 ABCA3 ABCA4 ABCA9 ABCB1 ABCB4 ABCB5 ABCC1 ABCC11 ABCC12 ABCC2 ABCC3 ABCC4 ABCC6 ABCC8 ABCC9 ABL1 ABL2 ACACB ACAN ACLY ACSS2 ACTB ACTG2 ACTL6A ACTL7A ACTL9 ACTN2 ACTN4 ACTR8 ACTRT1 ACTRT2 ADAMTS13 ADCY1 ADCY10 ADCY2 ADCY3 ADCY4 ADCY5 ADCY6 ADCY7 ADCY8 ADD3 ADSS1 AGO4 AGXT2 AK9 AKAP13 ALAS2 ALK ALS2 AMY2B ANK1 ANK2 ANK3 ANKFY1 ANKRD17 ANKRD30A ANKRD35 ANKRD50 ANPEP AOC2 AP2A1 APOB AR ARFGAP2 ARFGEF1 ARFGEF2 ARHGAP31 ARHGAP33 ARHGEF11 ARID1A ARID1B ARID2 ARID4A ARID4B ARVCF ASB5 ASH1L ASIC3 ASTE1 ATAD2 ATM ATP10A ATP12A ATP1A1 ATP1A2 ATP1A3 ATP1A4 ATP2A3 ATP2B1 ATP2B2 ATP2B3 ATP2B4 ATP4A ATP5F1B ATP6V0A4 ATP7A ATP8B2 ATP8B4 ATR ATRX AUTS2 AVIL AXIN1 AXIN2 AXL B2M BAP1 BAZ1A BAZ2A BAZ2B BCL11A BCL11B BCLAF1 BCR BDNF BEST3 BLK BLM BMPR2 BPTF BRCA1 BRD4 BRWD1 BRWD3 BTAF1 BUB1 BUB1B C3 CACNA1A CACNA1B CACNA1C CACNA1D CACNA1G CACNA1H CACNA1I CACNA1S CACNA2D4 CAD CADM1 CADM3 CAMTA1 CAPN2 CARD11 CARD14 CARS1 CASP8 CASR CCDC88B CCDC97 CCNA1 CCNB3 CCNF CD2AP CDC14A CDC42BPB CDC5L CDH1 CDH13 CDH17 CDH2 CDH3 CDH9 CDK12 CDK14 CDYL CECR2 CEMIP CENPE CEP192 CEP290 CFAP58 CFH CFTR CHD1L CHD2 CHD3 CHD4 CHD5 CHD6 CHD7 CHD9 CHL1 CHRM2 CHRNA3 CHRNA4 CIC CKAP5 CLIP2 CLSTN1 CLSTN3 CLTC CNBD2 CNNM4 CNOT1 CNR1 CNTN1 CNTN3 CNTN4 CNTNAP1 COL14A1 COL15A1 COL17A1 COL18A1 COL1A1 COL1A2 COL20A1 COL24A1 COL2A1 COL3A1 COL4A1 COL4A2 COL4A5 COL5A1 COL5A3 COL9A1 COLEC12 COPB1 CPS1 CR1 CREBBP CRX CSF1R CSNK2A2 CTBP2 CTCF CTNNA1 CTNNB1 CTNND1 CTNND2 CTTNBP2 CUL1 CUL5 CUX1 CUX2 CWF19L2 CYLD CYP11B1 CYP51A1 DACT1 DAPK1 DCAF13 DCLK1 DCN DCT DDB1 DDC DDI1 DDX3X DDX41 DDX60 DENND5A DHX16 DHX30 DHX34 DHX36 DHX38 DHX8 DHX9 DIAPH3 DICER1 DLG1 DLG2 DLG5 DLGAP4 DLL1 DMBT1 DMC1 DMD DMXL1 DNAH8 DNAJC13 DNAJC6 DNM2 DNMBP DNMT1 DOCK11 DOCK7 DOT1L DPP10 DPYD DSP DSTYK DUOX2 DVL3 DYNC2H1 DYRK1A DYRK2 DYRK3 EDNRB EEF2 EFCAB6 EFCAB7 EFTUD2 EGFR EHMT1 EHMT2 EIF2AK3 EIF4G1 ELAVL4 ENPP2 EP300 EPAS1 EPB41L3 EPHA10 EPHA2 EPHA3 EPHA4 EPHA5 EPHA6 EPHA7 EPHA8 EPHB1 EPHB2 EPHB3 EPHB4 EPRS1 ERBB2 ERBB3 ERBB4 ERCC6 ERN1 ERN2 ESPL1 ESR1 ESR2 ETV6 EXO1 EXOSC10 EYS F2 F5 FANCD2 FANCM FASN FAT4 FBN1 FBXO21 FBXW11 FCRL3 FER FEZF2 FGF6 FGF9 FGFR1 FGFR2 FGFR4 FLII FLNA FLNB FLT1 FLT3 FLT4 FMN1 FN1 FOSL2 FOXF1 FOXG1 FOXI1 FOXM1 FOXP1 FOXP2 FPGT-TNNI3K FPR2 FSHR FTSJ3 GABRB1 GABRB3 GABRG2 GAD2 GAK GANAB GART GATA3 GBF1 GCK GDF6 GHR GJA1 GK2 GLI1 GLI2 GLI3 GLIS3 GLUD2 GNAS GPHN GPR39 GPR50 GRIA1 GRIA2 GRID1 GRID2 GRIK1 GRIK2 GRIK5 GRIN2A GRIP1 GRM2 GRM4 GRM5 GRM7 GRM8 GSN GSPT2 GUCY1A1 GUCY2D GUCY2F HAS1 HAS2 HCN1 HDAC4 HDAC5 HDAC7 HDAC9 HDC HDLBP HECTD1 HECTD2 HECW1 HECW2 HELZ2 HEPH HERC1 HERC2 HERC4 HERC5 HERC6 HGF HIP1 HIPK2 HIPK3 HIPK4 HIVEP1 HJURP HKDC1 HNRNPCL1 HNRNPM HOXD3 HSP90AA1 HSP90AB1 HSPA12A HSPA2 HSPA4L HSPA6 HSPH1 HTR1A HTR7 HTT HUWE1 IARS1 ICAM5 IFT122 IGF1R IGF2R IKZF1 INO80 INPP5B INPPL1 INSR INSRR INVS IPO7 IPPK IQGAP1 IQGAP3 IQSEC1 IRS1 ITGAV ITGAX ITPR1 ITPR2 ITSN2 JAG1 JAK1 JAK2 JAK3 JARID2 JUP KALRN KANK1 KAT2B KAT6A KAT6B KAT8 KCNA5 KCNB1 KCNB2 KCND2 KCNF1 KCNH1 KCNH8 KCNK18 KCNMA1 KCNQ3 KCNQ5 KCNU1 KDM2B KDM3B KDM5A KDM5B KDM5C KDM6A KDM6B KDR KHDRBS2 KIDINS220 KIF13A KIF13B KIF16B KIF17 KIF1B KIF21A KIF21B KIF26B KIF27 KIF2B KIF3C KIF4B KIF5C KIF6 KIRREL2 KIT KL KLB KLC2 KLF3 KMT2A KMT2C KMT2D KMT2E KNG1 KPNB1 KRAS KRT16 KRT8 L3MBTL1 LAMA3 LAMB2 LAMC1 LATS2 LCP2 LCT LDLR LGR4 LGR5 LHX8 LHX9 LMO7 LRBA LRFN2 LRFN3 LRFN5 LRGUK LRIG1 LRIG3 LRP5 LRRC4 LRRC43 LRRC4B LRRC7 LRRC8B LRRIQ1 LRRK1 LRRK2 LRRN3 LRRTM1 LRRTM3 LRRTM4 LRTM1 MACF1 MAGEB3 MAGI2 MAP1B MAP2K3 MAP2K7 MAP3K1 MAP3K10 MAP3K11 MAP3K3 MAP3K4 MAP3K7 MARK2 MATK MCF2 MCM2 MCM4 MCM7 MDC1 MECOM MED12 MED13 MED15 MEGF10 MGAM MICAL1 MICAL2 MICAL3 MKI67 MME MMP8 MMP9 MOS MSH2 MSH3 MSH6 MSN MTHFR MTOR MTR MUSK MYBBP1A MYH1 MYH10 MYH11 MYH13 MYH15 MYH2 MYH4 MYH7 MYH7B MYH8 MYH9 MYLK MYO16 MYO18B MYO1C MYO1F MYO3A MYO3B MYO5A MYO5C MYO6 MYO7A MYO9A MZF1 NACC1 NAP1L2 NAP1L3 NBEAL2 NBN NCAN NCOA1 NCOA2 NCOA3 NCOR1 NCOR2 NEDD4 NEK10 NEO1 NES NF1 NFASC NFATC1 NFATC4 NHS NID1 NIN NLGN4X NLRP1 NME8 NOS1 NOS2 NOS3 NOTCH1 NOTCH2 NOTCH3 NOTCH4 NPHP3 NPR2 NPR3 NR3C1 NR3C2 NR4A2 NRG1 NRIP1 NRP2 NSD1 NSUN2 NTM NTNG1 NTRK3 NUP107 NUP214 NUP98 OAS2 OAS3 OBSCN OCA2 OR10J1 OR10K1 OR2M5 OR4M1 OR51A7 OR51B5 OR5M3 OR8I2 OTOF PABPC3 PAFAH1B1 PAPLN PAPOLA PAPOLG PARD3 PASD1 PASK PAX3 PBRM1 PCDH19 PCDH9 PCDHA3 PCDHB12 PCDHGA12 PCDHGA8 PCSK2 PCSK4 PCSK5 PDCD11 PDE10A PDE11A PDE2A PDE6A PDE6B PDGFRA PDGFRB PDZRN3 PDZRN4 PEG3 PFKP PGR PHLPP1 PIAS1 PIGR PIK3C2A PIK3C2B PIK3C3 PIK3CA PIK3CB PIK3CD PIK3CG PIKFYVE PITPNM3 PKN2 PKN3 PLAG1 PLCG1 PLCH1 PLCL1 PLD2 PLEC PLG PLK1 PLK2 PLXNA2 PLXNA3 PLXND1 PNPLA6 PNPLA7 POGZ POLE POLQ POLR1A POLR2B POLR3A POLR3B POMGNT1 POTEE PPEF2 PPIG PPP1R3A PPP2R3A PPP3CA PRDM1 PRDM10 PRDM13 PRDM16 PRDM5 PRDM9 PRICKLE2 PRKAA2 PRKACG PRKCB PRKCE PRKCG PRKCQ PRKD1 PRKDC PRKG1 PRKG2 PROS1 PRPF6 PRPF8 PSMD2 PSME4 PTCH1 PTCH2 PTEN PTK2B PTPN11 PTPN13 PTPN23 PTPRB PTPRF PTPRG PTPRJ PTPRK PTPRM PTPRU PTPRZ1 PUM2 QKI RAG2 RALGAPA1 RANBP2 RANBP6 RAPGEF4 RASA1 RASA2 RB1 RBPJ RERE REST RET RFX1 RFX6 RGPD3 RGPD4 RGS6 RHO RHOA RHOBTB2 RHPN2 RICTOR RIMBP2 RIPK4 RIT2 RLF RNF20 ROBO1 ROBO2 ROCK1 ROCK2 ROR1 ROS1 RPS6KA2 RPS6KA6 RPTOR RRBP1 RREB1 RRP12 RUNX1T1 RUVBL1 RXFP2 RXFP3 RYR1 RYR2 SALL1 SALL3 SART3 SATL1 SCAF4 SCAF8 SCN10A SCN11A SCN1A SCN2A SCN4A SCN5A SCRIB SEC16A SEC23IP SEL1L3 SEMA3A SEMA5A SEMA6A SETD1A SETD2 SETDB1 SETX SGIP1 SH3BP4 SH3KBP1 SH3PXD2A SH3TC2 SHANK1 SHANK2 SHMT2 SHROOM4 SIK2 SIN3A SLC12A1 SLC12A5 SLC13A2 SLC17A6 SLC26A7 SLC28A2 SLC2A1 SLC32A1 SLC4A3 SLC6A15 SLC8A2 SLC9A4 SLC9C2 SLIT2 SLIT3 SMAD2 SMAD4 SMARCA1 SMARCA2 SMARCAL1 SMARCB1 SMARCC2 SMC2 SMG1 SNAI2 SNAPC4 SNCAIP SNRNP200 SOBP SORL1 SOS1 SOS2 SOX5 SOX9 SPAG1 SPART SPEG SPG7 SPHKAP SPRED1 SPTAN1 SPTB SPTBN1 SPTBN2 SPTBN5 SREBF2 SRP72 SRRM1 SRRM2 SRSF6 SSH2 STAT1 STAT5B STK32B STRN SULF1 SUPT5H SUPT6H SYMPK SYNCRIP SYNE1 SYNJ2 TAF1 TAF1L TAF6 TANC1 TANC2 TBC1D9 TBX3 TEAD2 TEK TEP1 TF TGFBR1 TGFBR2 THBS1 THBS2 THOC2 TIAM2 TIE1 TJP1 TLN1 TLR4 TLR8 TMC2 TMTC1 TMTC3 TNC TNKS TNN TNS1 TNS3 TONSL TOP2A TOP2B TOX TP53 TP53BP1 TP63 TPO TRAF3IP3 TRAP1 TRHDE TRIO TRIP12 TRPA1 TRPC6 TRPC7 TRPM3 TRPS1 TRRAP TTBK1 TTBK2 TTF2 TTLL5 TTN TUBA3C TUBA3D TUBA3E TUBGCP6 TXNDC16 TYK2 TYR UACA UBC UBE3B UBQLNL ULK1 UPF1 USP14 USP26 USP28 USP7 USP9X UTP20 UTRN VARS1 VARS2 VAV1 VAV3 VCAN VIM VPS41 VWF WDR33 WDR88 WDR90 WIZ WNK1 WNT2B WRN WSCD2 WWC1 XAB2 XDH XKR4 XPO1 XRN1 XRN2 XRRA1 YTHDC2 ZAP70 ZBTB11 ZBTB14 ZBTB16 ZBTB21 ZBTB46 ZBTB5 ZC3H12A ZFAND4 ZFAT ZFP42 ZFP64 ZFP82 ZFPM2 ZIC1 ZKSCAN3 ZNF106 ZNF107 ZNF208 ZNF211 ZNF217 ZNF221 ZNF224 ZNF236 ZNF251 ZNF253 ZNF257 ZNF292 ZNF296 ZNF311 ZNF319 ZNF335 ZNF366 ZNF408 ZNF417 ZNF418 ZNF423 ZNF43 ZNF462 ZNF470 ZNF479 ZNF512B ZNF513 ZNF516 ZNF518B ZNF521 ZNF530 ZNF532 ZNF536 ZNF540 ZNF567 ZNF568 ZNF569 ZNF574 ZNF592 ZNF606 ZNF611 ZNF626 ZNF646 ZNF648 ZNF665 ZNF667 ZNF676 ZNF681 ZNF701 ZNF71 ZNF710 ZNF711 ZNF777 ZNF786 ZNF804A ZNF808 ZNF814 ZNF827 ZNF831 ZNF835 ZNF845 ZNF875 ZNF98 ZSCAN10 ZSCAN18 ZSCAN29

Column: pcbi.1012068.s015.xlsx-Genes_used_in_survival_analysis-Unnamed_9
Genes (199): ACE ACTL6B ACTL8 ACTR1A ACTR1B AK3 AKT1 AKT3 ANKRD1 ANKRD10 ANLN ANXA1 AP3M1 ASPG ATG7 ATP5F1A AURKC BBS10 BCKDK BTK CALCR CAP1 CAP2 CARD10 CARM1 CAV1 CCDC112 CCDC3 CCT3 CD209 CD4 CDC14B CDC27 CDK4 CDK5R1 CERKL CHID1 CLDN23 CMKLR1 CTSF CXCR2 DAPK3 DDX53 DDX56 DGUOK DIRAS2 DIRAS3 DLST DNAJC5G DPP4 EED EFEMP1 EGR2 EHHADH EIF3C EIF5A ERG FFAR2 FLRT3 FMR1 FOXO1 FTO GALNT13 GAPDH GEM GSK3B H4C11 HDAC10 HDAC3 HIF1A HOXB5 HRH4 HSF2 HSPA4 IFIT1 IFIT2 IFIT3 IL1B ISLR2 JUN KAT7 KDM2A KLC1 KLF5 KRIT1 LEF1 LRRC1 LRRC46 LSM2 LYN LYZL1 MAP2K1 MAPK9 MCM5 MEF2C MYBL1 MYBL2 NCAM1 NFKBIZ NGFR NKRF NOX1 NRAS OASL OR4X1 PAGE3 PAH PAPSS2 PCSK7 PDE4B PDE4D PDHX PDLIM5 PFKL PHYHIP PLK3 PMS1 PNCK PPEF1 PPP1R12A PPP4C PRKCA PTGES3 RAB8A RASD1 RBBP7 REN RGS7 RHBDL3 RHOBTB1 RHOJ RHOV RPL5 RXFP1 SACK1A SACM1L SEPTIN12 SERPINC1 SERPINE1 SESN2 SGK1 SHH SLC11A2 SLC22A3 SLC5A5 SLC5A8 SLC9A6 SLU7 SMAD3 SNW1 SP7 SPAG5 SPDYE4 SPNS1 STAT3 STK11 STK40 STYK1 SYK TBP TFB2M TGFB1 TGFB2 TIGD4 TLR2 TMCC1 TMEM100 TOMM34 TPBG TUBB4A TUBG2 U2AF1 UBQLN4 UBXN7 UMPS VCL WNT10B WNT3A WNT7A YWHAE ZFP14 ZFP90 ZNF157 ZNF226 ZNF254 ZNF274 ZNF354C ZNF432 ZNF461 ZNF467 ZNF534 ZNF556 ZNF582 ZNF655 ZNF671 ZNF75A ZNF841 ZNF860 ZNF93

Column: pcbi.1012068.s016.xlsx-Known_driver_genes-Supplementary_data_used_in_result_analysis
Genes (607): ABI1 ABL1 ABL2 ACKR3 ACSL3 ACSL6 ACVR1 ACVR2A AFDN AFF1 AFF3 AFF4 AKAP9 AKT1 AKT2 ALDH2 ALK AMER1 APC APOBEC3B AR ARHGAP26 ARHGEF12 ARID1A ARID1B ARID2 ARNT ASPSCR1 ASXL1 ATF1 ATIC ATM ATP1A1 ATP2B3 ATR ATRX AXIN1 AXIN2 B2M BAP1 BCL10 BCL11A BCL11B BCL2 BCL3 BCL6 BCL7A BCL9 BCL9L BCOR BCORL1 BCR BIRC3 BLM BMPR1A BRAF BRCA1 BRCA2 BRD3 BRD4 BRIP1 BTG1 BTK BUB1B CACNA1D CALR CAMTA1 CANT1 CARD11 CARS1 CASP8 CBFA2T3 CBFB CBL CBLB CBLC CCDC6 CCNB1IP1 CCND1 CCND2 CCND3 CCNE1 CD274 CD74 CD79A CD79B CDC73 CDH1 CDH11 CDK12 CDK4 CDK6 CDKN1B CDKN2A CDKN2C CDX2 CEBPA CEP43 CEP89 CHCHD7 CHD4 CHEK2 CHIC2 CIC CIITA CLIP1 CLP1 CLTC CLTCL1 CNBP CNOT3 CNTRL COL1A1 COL2A1 COX6C CREB1 CREB3L1 CREB3L2 CREBBP CRLF2 CRTC1 CRTC3 CSF3R CTCF CTNNB1 CUX1 CXCR4 CYLD DAXX DCTN1 DDB2 DDIT3 DDR2 DDX10 DDX3X DDX5 DDX6 DEK DICER1 DNAJB1 DNM2 DNMT3A DROSHA EBF1 ECT2L EGFR EIF3E EIF4A2 ELF4 ELK4 ELL ELN EML4 EP300 EPAS1 EPS15 ERBB2 ERBB3 ERBB4 ERC1 ERCC2 ERCC3 ERCC4 ERCC5 ERG ESR1 ETNK1 ETV1 ETV4 ETV5 ETV6 EWSR1 EXT1 EXT2 EZH2 EZR FAM131B FANCA FANCC FANCD2 FANCE FANCF FANCG FAS FAT1 FAT4 FBXO11 FBXW7 FCGR2B FCRL4 FES FEV FGFR1 FGFR2 FGFR3 FGFR4 FH FHIT FIP1L1 FLCN FLI1 FLT3 FLT4 FNBP1 FOXA1 FOXL2 FOXO1 FOXO3 FOXO4 FOXP1 FSTL3 FUBP1 FUS GAS7 GATA1 GATA2 GATA3 GMPS GNA11 GNAQ GNAS GOLGA5 GOPC GPC3 GPHN GRIN2A H3-3A H3-3B H3C2 H4C9 HERPUD1 HEY1 HIF1A HIP1 HLA-A HLF HMGA1 HMGA2 HNF1A HNRNPA2B1 HOOK3 HOXA11 HOXA13 HOXA9 HOXC11 HOXC13 HOXD11 HOXD13 HRAS HSP90AA1 HSP90AB1 IDH1 IDH2 IGH IGK IGL IKBKB IKZF1 IL2 IL21R IL6ST IL7R IRF4 ITK JAK1 JAK2 JAK3 JAZF1 JUN KAT6A KAT6B KCNJ5 KDM5A KDM5C KDM6A KDR KDSR KEAP1 KIAA1549 KIF5B KIT KLF4 KLF6 KLK2 KMT2A KMT2C KMT2D KNL1 KRAS KTN1 LASP1 LCK LCP1 LEF1 LHFPL6 LIFR LMNA LMO1 LMO2 LPP LRIG3 LRP1B LSM14A LYL1 LZTR1 MAF MAFB MALT1 MAML2 MAP2K1 MAP2K2 MAP2K4 MAP3K1 MAP3K13 MAPK1 MAX MDM2 MDM4 MECOM MED12 MEN1 MET MITF MLF1 MLH1 MLLT1 MLLT10 MLLT11 MLLT3 MLLT6 MN1 MNX1 MPL MRTFA MSH2 MSH6 MSI2 MSN MTCP1 MTOR MUC1 MUTYH MYB MYC MYCL MYCN MYD88 MYH11 MYH9 MYO5A MYOD1 NAB2 NACA NBN NCKIPSD NCOA1 NCOA2 NCOA4 NCOR1 NCOR2 NDRG1 NF1 NF2 NFATC2 NFE2L2 NFIB NFKB2 NFKBIE NIN NKX2-1 NONO NOTCH1 NOTCH2 NPM1 NR4A3 NRAS NRG1 NSD1 NSD2 NSD3 NT5C2 NTRK1 NTRK3 NUMA1 NUP214 NUP98 NUTM1 NUTM2A NUTM2B OLIG2 OMD P2RY8 PAFAH1B2 PALB2 PATZ1 PAX3 PAX5 PAX7 PAX8 PBRM1 PBX1 PCM1 PCSK7 PDCD1LG2 PDE4DIP PDGFB PDGFRA PDGFRB PER1 PHF6 PHOX2B PICALM PIERCE2 PIK3CA PIK3R1 PIM1 PLAG1 PLCG1 PML PMS1 PMS2 POLE POT1 POU2AF1 POU5F1 PPARG PPFIBP1 PPM1D PPP2R1A PPP6C PRCC PRDM1 PRDM16 PREX2 PRF1 PRKACA PRKAR1A PRRX1 PSIP1 PTCH1 PTEN PTK6 PTPN11 PTPN13 PTPRB PTPRC PTPRK PTPRT PWWP2A QKI RABEP1 RAC1 RAD21 RAD51B RAF1 RALGDS RANBP17 RANBP2 RAP1GDS1 RARA RB1 RBM10 RBM15 RECQL4 REL RET RHOA RHOH RMI2 RNF213 RNF43 ROS1 RPL10 RPL22 RPL5 RPN1 RSPO2 RSPO3 RUNX1 RUNX1T1 SALL4 SBDS SDC4 SDHA SDHAF2 SDHB SDHC SDHD SEPTIN5 SEPTIN6 SEPTIN9 SET SETBP1 SETD2 SF3B1 SFPQ SFRP4 SH2B3 SH3GL1 SHTN1 SLC34A2 SLC45A3 SMAD2 SMAD3 SMAD4 SMARCA4 SMARCB1 SMARCD1 SMARCE1 SMO SND1 SNX29 SOCS1 SOX2 SPECC1 SPEN SPOP SRC SRGAP3 SRSF2 SRSF3 SS18 SS18L1 SSX1 SSX2 SSX4 STAG2 STAT3 STAT5B STAT6 STIL STK11 STRN SUFU SUZ12 SYK TAF15 TAL1 TAL2 TBL1XR1 TBX3 TCEA1 TCF12 TCF3 TCF7L2 TCL1A TENT5C TERT TET1 TET2 TFE3 TFEB TFG TFPT TFRC TGFBR2 THRAP3 TLX1 TLX3 TMEM127 TMPRSS2 TNFAIP3 TNFRSF14 TNFRSF17 TOP1 TP53 TP63 TPM3 TPM4 TPR TRA TRAF7 TRB TRD TRIM24 TRIM27 TRIM33 TRIP11 TRRAP TSC1 TSC2 TSHR TTL U2AF1 UBR5 USP6 USP8 VHL VTI1A WAS WDCP WIF1 WRN WT1 WWTR1 XPA XPC XPO1 YWHAE ZBTB16 ZCCHC8 ZFHX3 ZMYM2 ZNF331 ZNF384 ZNF521 ZRSR2

Column: pcbi.1012068.s016.xlsx-Known_driver_genes-Unnamed_1
Genes (289): AARS2 ABCB1 ABL1 ACVR1B ADAM10 ADCY1 ADORA2A AFDN AHNAK2 AJUBA AK9 AKAP9 AKT1 AMPH ANAPC1 ANKRD12 APAF1 APC AR ARHGAP32 ARHGAP35 ARHGEF6 ARID1A ARID2 ARID5B ASPM ASXL1 ATG13 ATM ATR ATRX AXIN2 B2M BAP1 BARD1 BCLAF1 BCOR BLM BLTP1 BLTP3B BRAF BRCA1 BRCA2 BUB1B CAD CARM1 CASP8 CAST CBFB CCAR1 CCND1 CDC73 CDH1 CDK12 CDKN1A CDKN1B CDKN2A CDKN2C CEBPA CFH CHD4 CHD8 CHEK2 CIC CLIP1 CLTC CLTCL1 COL18A1 CREB1 CRTC1 CRTC3 CSDE1 CTCF CTNNB1 CTNND1 CTTN CUL1 CYLD DDX5 DHX9 DICER1 DMD DNMT3A DOCK2 EEF1A1 EGFR EIF4A2 ELF3 EP300 ERBB2 ERBIN ERCC2 ESR1 EWSR1 EZH2 FANCA FBN2 FBXO11 FBXW7 FES FGFR2 FGFR3 FLT3 FN1 FOXA1 FOXA2 GATA3 GNAI1 GNAS GOLGA5 GOT2 GPHN GPS2 GTF2H1 H3-5 HGF HLA-A HLA-B HMGXB4 HRAS HSP90AB1 HSPA8 HUWE1 IDH1 IDH2 IRS2 ITGA6 JAK2 KALRN KDM5C KDM6A KEAP1 KIFC3 KIT KMT2A KMT2C KMT2D KRAS LCP1 LEPR LIFR LPP LRRK2 LUM LYN LZTR1 MAP2K4 MAP3K1 MAP3K3 MAP3K4 MAPK8IP1 MAST2 MATK MAX MDC1 MECOM MED12 MED13 MED17 MEF2A METTL14 MLLT10 MLLT3 MMP2 MN1 MSN MST1 MTOR MYB MYH9 NAV3 NBPF10 NCOA3 NCOA4 NCOR1 NCOR2 NEB NEDD4L NF1 NFE2L2 NIN NLRP3 NONO NOTCH1 NPM1 NR1H2 NR4A2 NRAS NSD1 NSD2 NSD3 NUMA1 NUP214 NUP93 NUP98 PABPC1 PBRM1 PCBP1 PCM1 PDGFRA PHF6 PHLDA1 PIK3CA PIK3CB PIK3CG PIK3R1 PIP5K1A PLCG1 PLEC POTEF PPP2R1A PRKAR1A PRKCD PRPF8 PSEN1 PTEN PTPN11 RAC1 RAD21 RANBP2 RANBP3 RASA1 RB1 RBMX RHEB RHOA RNF213 RNF43 RPGR RPL22 RPL5 RPSA2 RUNX1 RXRA SETD2 SF3B1 SGK1 SIN3A SMAD2 SMAD4 SMARCA4 SMC1A SMC3 SOS1 SOX17 SPATA6 SPEN SPOP STAG2 STAT3 STK11 SUZ12 SYNE1 TAF1 TBL1XR1 TBX3 TCF12 TCF7 TCF7L2 TET2 TFDP1 TGFBR2 TGIF1 TJP2 TNFRSF10C TOM1 TOP3A TP53 TP53BP1 TPR TRIM7 TRIO TRIP11 TSC2 TUBA1A TXNIP U2AF1 VHL WRN WT1 ZFHX3 ZFP36L1 ZFP36L2 ZMYM2 ZNF132 ZNF300 ZNF814 ZNF844 ZNF91

Column: pcbi.1012068.s016.xlsx-Known_driver_genes-Unnamed_2
Genes (99): ABL1 AKT1 AKT2 ALK AMER1 APC ATM AXIN1 BAP1 BCL6 BRAF BRCA1 BRCA2 CARD11 CCNE1 CDH1 CDKN2A CDKN2C CEBPA CREBBP CTNNB1 CYLD DICER1 EGFR EP300 ERBB2 EZH2 FAS FBXW7 FGFR2 FGFR3 FLT3 GATA3 GNA11 GNAQ GNAS HNF1A HRAS IDH1 JUN KDM6A KDR KIT KMT2A KRAS MAP2K1 MAP2K2 MAP2K4 MAX MDM2 MDM4 MEN1 MET MITF MLH1 MSH2 MSH6 MYC MYCL MYCN MYD88 NF1 NF2 NFE2L2 NKX2-1 NOTCH1 NOTCH2 NRAS PAX5 PDGFRA PIK3CA PIK3R1 PRKAR1A PTCH1 PTEN RB1 REL RET RNF43 SETD2 SMAD4 SMARCA4 SMARCB1 SMO SOCS1 SOX2 STAT3 STK11 SUFU TERT TET2 TNFAIP3 TP53 TRAF7 TSC1 TSC2 TSHR VHL WT1

Column: pcbi.1012068.s016.xlsx-Known_driver_genes-Unnamed_3
Genes (124): ABL1 ACVR1B AKT1 ALK AMER1 APC AR ARID1A ARID1B ARID2 ASXL1 ATM ATRX AXIN1 B2M BAP1 BCL2 BCOR BRAF BRCA1 BRCA2 CARD11 CASP8 CBL CDC73 CDH1 CDKN2A CEBPA CIC CREBBP CRLF2 CSF1R CTNNB1 CYLD DAXX DNMT1 DNMT3A EGFR EP300 ERBB2 EZH2 FBXW7 FGFR2 FGFR3 FLT3 FOXL2 FUBP1 GATA1 GATA2 GATA3 GNA11 GNAQ GNAS H3-3A H3C2 HNF1A HRAS IDH1 IDH2 JAK1 JAK2 JAK3 KDM5C KDM6A KIT KLF4 KMT2C KRAS MAP2K1 MAP3K1 MED12 MEN1 MET MLH1 MPL MSH2 MSH6 MYD88 NCOR1 NF1 NF2 NFE2L2 NOTCH1 NOTCH2 NPM1 NRAS PAX5 PBRM1 PDGFRA PHF6 PIK3CA PIK3R1 PPP2R1A PRDM1 PTCH1 PTEN PTPN11 RB1 RET RNF43 RUNX1 SETBP1 SETD2 SF3B1 SMAD2 SMAD4 SMARCA4 SMARCB1 SMO SOCS1 SOX9 SPOP SRSF2 STAG2 STK11 TET2 TNFAIP3 TP53 TRAF7 TSC1 TSHR U2AF1 VHL WT1

Column: pcbi.1012068.s016.xlsx-Known_driver_genes-Unnamed_4
Genes (739): AARS2 ABCB1 ABI1 ABL1 ABL2 ACKR3 ACSL3 ACSL6 ACVR1 ACVR1B ACVR2A ADAM10 ADCY1 ADORA2A AFDN AFF1 AFF3 AFF4 AHNAK2 AJUBA AK9 AKAP9 AKT1 AKT2 ALDH2 ALK AMER1 AMPH ANAPC1 ANKRD12 APAF1 APC APOBEC3B AR ARHGAP26 ARHGAP32 ARHGAP35 ARHGEF12 ARHGEF6 ARID1A ARID1B ARID2 ARID5B ARNT ASPM ASPSCR1 ASXL1 ATF1 ATG13 ATIC ATM ATP1A1 ATP2B3 ATR ATRX AXIN1 AXIN2 B2M BAP1 BARD1 BCL10 BCL11A BCL11B BCL2 BCL3 BCL6 BCL7A BCL9 BCL9L BCLAF1 BCOR BCORL1 BCR BIRC3 BLM BLTP1 BLTP3B BMPR1A BRAF BRCA1 BRCA2 BRD3 BRD4 BRIP1 BTG1 BTK BUB1B CACNA1D CAD CALR CAMTA1 CANT1 CARD11 CARM1 CARS1 CASP8 CAST CBFA2T3 CBFB CBL CBLB CBLC CCAR1 CCDC6 CCNB1IP1 CCND1 CCND2 CCND3 CCNE1 CD274 CD74 CD79A CD79B CDC73 CDH1 CDH11 CDK12 CDK4 CDK6 CDKN1A CDKN1B CDKN2A CDKN2C CDX2 CEBPA CEP43 CEP89 CFH CHCHD7 CHD4 CHD8 CHEK2 CHIC2 CIC CIITA CLIP1 CLP1 CLTC CLTCL1 CNBP CNOT3 CNTRL COL18A1 COL1A1 COL2A1 COX6C CREB1 CREB3L1 CREB3L2 CREBBP CRLF2 CRTC1 CRTC3 CSDE1 CSF1R CSF3R CTCF CTNNB1 CTNND1 CTTN CUL1 CUX1 CXCR4 CYLD DAXX DCTN1 DDB2 DDIT3 DDR2 DDX10 DDX3X DDX5 DDX6 DEK DHX9 DICER1 DMD DNAJB1 DNM2 DNMT1 DNMT3A DOCK2 DROSHA EBF1 ECT2L EEF1A1 EGFR EIF3E EIF4A2 ELF3 ELF4 ELK4 ELL ELN EML4 EP300 EPAS1 EPS15 ERBB2 ERBB3 ERBB4 ERBIN ERC1 ERCC2 ERCC3 ERCC4 ERCC5 ERG ESR1 ETNK1 ETV1 ETV4 ETV5 ETV6 EWSR1 EXT1 EXT2 EZH2 EZR FAM131B FANCA FANCC FANCD2 FANCE FANCF FANCG FAS FAT1 FAT4 FBN2 FBXO11 FBXW7 FCGR2B FCRL4 FES FEV FGFR1 FGFR2 FGFR3 FGFR4 FH FHIT FIP1L1 FLCN FLI1 FLT3 FLT4 FN1 FNBP1 FOXA1 FOXA2 FOXL2 FOXO1 FOXO3 FOXO4 FOXP1 FSTL3 FUBP1 FUS GAS7 GATA1 GATA2 GATA3 GMPS GNA11 GNAI1 GNAQ GNAS GOLGA5 GOPC GOT2 GPC3 GPHN GPS2 GRIN2A GTF2H1 H3-3A H3-3B H3-5 H3C2 H4C9 HERPUD1 HEY1 HGF HIF1A HIP1 HLA-A HLA-B HLF HMGA1 HMGA2 HMGXB4 HNF1A HNRNPA2B1 HOOK3 HOXA11 HOXA13 HOXA9 HOXC11 HOXC13 HOXD11 HOXD13 HRAS HSP90AA1 HSP90AB1 HSPA8 HUWE1 IDH1 IDH2 IGH IGK IGL IKBKB IKZF1 IL2 IL21R IL6ST IL7R IRF4 IRS2 ITGA6 ITK JAK1 JAK2 JAK3 JAZF1 JUN KALRN KAT6A KAT6B KCNJ5 KDM5A KDM5C KDM6A KDR KDSR KEAP1 KIAA1549 KIF5B KIFC3 KIT KLF4 KLF6 KLK2 KMT2A KMT2C KMT2D KNL1 KRAS KTN1 LASP1 LCK LCP1 LEF1 LEPR LHFPL6 LIFR LMNA LMO1 LMO2 LPP LRIG3 LRP1B LRRK2 LSM14A LUM LYL1 LYN LZTR1 MAF MAFB MALT1 MAML2 MAP2K1 MAP2K2 MAP2K4 MAP3K1 MAP3K13 MAP3K3 MAP3K4 MAPK1 MAPK8IP1 MAST2 MATK MAX MDC1 MDM2 MDM4 MECOM MED12 MED13 MED17 MEF2A MEN1 MET METTL14 MITF MLF1 MLH1 MLLT1 MLLT10 MLLT11 MLLT3 MLLT6 MMP2 MN1 MNX1 MPL MRTFA MSH2 MSH6 MSI2 MSN MST1 MTCP1 MTOR MUC1 MUTYH MYB MYC MYCL MYCN MYD88 MYH11 MYH9 MYO5A MYOD1 NAB2 NACA NAV3 NBN NBPF10 NCKIPSD NCOA1 NCOA2 NCOA3 NCOA4 NCOR1 NCOR2 NDRG1 NEB NEDD4L NF1 NF2 NFATC2 NFE2L2 NFIB NFKB2 NFKBIE NIN NKX2-1 NLRP3 NONO NOTCH1 NOTCH2 NPM1 NR1H2 NR4A2 NR4A3 NRAS NRG1 NSD1 NSD2 NSD3 NT5C2 NTRK1 NTRK3 NUMA1 NUP214 NUP93 NUP98 NUTM1 NUTM2A NUTM2B OLIG2 OMD P2RY8 PABPC1 PAFAH1B2 PALB2 PATZ1 PAX3 PAX5 PAX7 PAX8 PBRM1 PBX1 PCBP1 PCM1 PCSK7 PDCD1LG2 PDE4DIP PDGFB PDGFRA PDGFRB PER1 PHF6 PHLDA1 PHOX2B PICALM PIERCE2 PIK3CA PIK3CB PIK3CG PIK3R1 PIM1 PIP5K1A PLAG1 PLCG1 PLEC PML PMS1 PMS2 POLE POT1 POTEF POU2AF1 POU5F1 PPARG PPFIBP1 PPM1D PPP2R1A PPP6C PRCC PRDM1 PRDM16 PREX2 PRF1 PRKACA PRKAR1A PRKCD PRPF8 PRRX1 PSEN1 PSIP1 PTCH1 PTEN PTK6 PTPN11 PTPN13 PTPRB PTPRC PTPRK PTPRT PWWP2A QKI RABEP1 RAC1 RAD21 RAD51B RAF1 RALGDS RANBP17 RANBP2 RANBP3 RAP1GDS1 RARA RASA1 RB1 RBM10 RBM15 RBMX RECQL4 REL RET RHEB RHOA RHOH RMI2 RNF213 RNF43 ROS1 RPGR RPL10 RPL22 RPL5 RPN1 RPSA2 RSPO2 RSPO3 RUNX1 RUNX1T1 RXRA SALL4 SBDS SDC4 SDHA SDHAF2 SDHB SDHC SDHD SEPTIN5 SEPTIN6 SEPTIN9 SET SETBP1 SETD2 SF3B1 SFPQ SFRP4 SGK1 SH2B3 SH3GL1 SHTN1 SIN3A SLC34A2 SLC45A3 SMAD2 SMAD3 SMAD4 SMARCA4 SMARCB1 SMARCD1 SMARCE1 SMC1A SMC3 SMO SND1 SNX29 SOCS1 SOS1 SOX17 SOX2 SOX9 SPATA6 SPECC1 SPEN SPOP SRC SRGAP3 SRSF2 SRSF3 SS18 SS18L1 SSX1 SSX2 SSX4 STAG2 STAT3 STAT5B STAT6 STIL STK11 STRN SUFU SUZ12 SYK SYNE1 TAF1 TAF15 TAL1 TAL2 TBL1XR1 TBX3 TCEA1 TCF12 TCF3 TCF7 TCF7L2 TCL1A TENT5C TERT TET1 TET2 TFDP1 TFE3 TFEB TFG TFPT TFRC TGFBR2 TGIF1 THRAP3 TJP2 TLX1 TLX3 TMEM127 TMPRSS2 TNFAIP3 TNFRSF10C TNFRSF14 TNFRSF17 TOM1 TOP1 TOP3A TP53 TP53BP1 TP63 TPM3 TPM4 TPR TRA TRAF7 TRB TRD TRIM24 TRIM27 TRIM33 TRIM7 TRIO TRIP11 TRRAP TSC1 TSC2 TSHR TTL TUBA1A TXNIP U2AF1 UBR5 USP6 USP8 VHL VTI1A WAS WDCP WIF1 WRN WT1 WWTR1 XPA XPC XPO1 YWHAE ZBTB16 ZCCHC8 ZFHX3 ZFP36L1 ZFP36L2 ZMYM2 ZNF132 ZNF300 ZNF331 ZNF384 ZNF521 ZNF814 ZNF844 ZNF91 ZRSR2

Column: pcbi.1012068.s016.xlsx-Known_driver_genes-Unnamed_5
Genes (90): ABL1 ABL2 ACVR1 ACVR2A AKT1 ARID1A ATF7IP ATM BCOR BRAF CCND1 CHD4 CTCF CTNNB1 CUX1 DICER1 EIF1AX ERBB3 ESR1 FAT1 FBXW7 FGFR2 FOXA2 HOXA11 ING1 JAK1 KMT2C KMT2D KRAS LRP1B LZTR1 MAP2K4 MAP3K1 MAX MDM4 MECOM MEN1 MTOR MYCN MYH11 MYH9 MYO5A NCOA1 NCOR1 NCOR2 NF1 NFE2L2 NIN NONO NOTCH1 NOTCH2 NRAS NSD1 NTRK1 NUMA1 PBRM1 PDGFRB PIK3CA PIK3R1 PLAG1 POLD1 PPP2R1A PREX2 PTEN PTPN13 PTPRD RB1 RBM39 RGS7 RHPN2 RNF43 RRAS2 RUNX1 SALL4 SF3B1 SMAD2 SMAD4 SMARCD1 SOS1 SOX17 SPEN SPOP TBX3 TP53 TP63 U2AF1 USP6 ZBTB16 ZFHX3 ZXDB

Column: pcbi.1012068.s016.xlsx-Known_driver_genes-Unnamed_7
Genes (28): ABL2 AKT1 ARID2 ATM BRAF CHEK2 CUX1 DGCR8 DNMT3A EIF1AX HRAS KMT2A KMT2C KRAS MAP3K1 NRAS PPP2R1A PTEN SETBP1 SMAD4 SMARCA4 TGFBR2 TP53 TP63 TRRAP USP6 USP9X WNK2

Column: pcbi.1012068.s016.xlsx-Known_driver_genes-Unnamed_8
Genes (20): ACKR3 ARID1A BRCA1 BRCA2 CACNA1D CDK12 ERBB2 ERG FGFR1 KMT2A KRAS MYH9 NF1 NRAS PIK3CA PPP2R1A PTEN RB1 STAT5B TP53

Column: pcbi.1012068.s016.xlsx-Known_driver_genes-Unnamed_9
Genes (28): ACSL3 ASXL1 DNMT3A ELF4 FAT4 FLT3 GATA2 IDH1 IDH2 KIT KRAS LRP1B MTOR MYC MYH11 NF1 NKTR NPM1 PTPN11 RUNX1 SF3B1 TNC TP53 U2AF1 USP6 USP8 ZCRB1 ZNF521

Column: pcbi.1012068.s016.xlsx-Known_driver_genes-Unnamed_10
Genes (53): ACVR2A AMER1 APC ARID1A ARID1B ATM BCL9 BCL9L BCOR BRAF CTNNB1 DUSP16 EPHA3 ERBB2 ERBB3 FAT4 FBXW7 GNAS KMT2C KRAS LRP1B MAP2K4 MAP3K1 MTCP1 MTOR MYH9 NIN NRAS PCBP1 PIK3CA PTEN PTGER3 PTPN11 RNF43 RNF6 RRAS2 SMAD2 SMAD3 SMAD4 SMARCA4 SOS1 SOX17 SOX9 SPOP TBX3 TCF7L2 TEC TGIF1 TP53 TP63 U2AF1 USP44 ZFHX3

Column: pcbi.1012068.s016.xlsx-Known_driver_genes-Unnamed_13
Genes (45): AJUBA ARID2 ASXL1 B2M BIRC6 CASP8 CDKN2A CREBBP CUL3 CYLD ELL FAM135B FAT1 FAT3 FBXW7 FGFR3 HLA-A HLA-B HRAS KDM6A KIF5B KMT2C KMT2D LPAR4 LRP1B MAPK1 MB21D2 MYH9 NCOR1 NF2 NFE2L2 NOTCH1 NOTCH2 NSD1 PIK3CA PTEN PTGER3 RAC1 RASA1 RB1 RHOA SMAD4 TGFBR2 TP53 TRRAP

Column: pcbi.1012068.s016.xlsx-Known_driver_genes-Unnamed_14
Genes (38): AKT1 ARID1A B2M BAP1 CASP8 CDK12 CLIP1 COL1A1 EIF3E ERBB2 ERBB3 FAS FAT1 FBXW7 HLA-A HLA-B IFNGR1 KLF5 KMT2C KMT2D KRAS LATS1 MAPK1 MED12 NF2 NFE2L2 NOTCH1 PIK3CA POLE POLQ PTEN PTGER3 RB1 SIRPA SMAD4 STK11 TGFBR2 TP53

Column: pcbi.1012068.s016.xlsx-Known_driver_genes-Unnamed_15
Genes (27): AKT1 APC ATM BRAF CDK12 CDKN1B CTNNB1 CUL3 ERBB3 FOXA1 HRAS IDH1 KDM6A KMT2C KMT2D LRP1B MECOM MYH11 PIK3CA PTEN RHOA RNF43 SETD2 SMAD4 SPOP TP53 ZFHX3

Column: pcbi.1012068.s016.xlsx-Known_driver_genes-Unnamed_16
Genes (11): APC BAP1 CYSLTR2 EIF1AX FAT1 GNA11 GNAQ LRP1B PLCB4 PPP2R1A SF3B1

Column: pcbi.1012068.s016.xlsx-Known_driver_genes-Unnamed_17
Genes (15): ARAF BAP1 BIRC6 CDKN2A ELF3 EPHA2 FGFR2 IDH1 IDH2 KEAP1 KMT2C KRAS PBRM1 PIK3CA TP53

Column: pcbi.1012068.s016.xlsx-Known_driver_genes-Unnamed_18
Genes (35): ARHGAP35 ARID1A BRAF CDH1 CDKN2A CUL3 DROSHA FAT1 FBXW7 FGFR2 FGFR3 FN1 HLA-A HRAS KDM6A KEAP1 KLF5 KMT2C KMT2D LATS2 MAML2 MB21D2 NF1 NFE2L2 NOTCH1 NRAS NSD1 PIK3CA PRKCB PTEN PTGER3 RAD21 RASA1 RB1 TP53

Column: pcbi.1012068.s016.xlsx-Known_driver_genes-Unnamed_19
Genes (44): ARID1A ARID1B ARID2 ASXL2 ATM BIRC6 BRCA2 CDH1 CDKN1A CDKN2A CREBBP ELF3 ERBB2 ERBB3 ERCC2 FAT1 FBXW7 FGFR3 GNA13 GRIN2A H3C2 HRAS KDM6A KLF5 KMT2A KMT2C KMT2D KRAS NFE2L2 PIK3CA PIK3CB PSIP1 PTEN PTGER3 RAF1 RB1 RHOA RXRA SF3B1 STAG2 TP53 TRRAP TSC1 ZFP36L1

Column: pcbi.1012068.s016.xlsx-Known_driver_genes-Unnamed_20
Genes (31): ARID1A B2M BCL11B BTG1 CARD11 CCND1 CD79B CREBBP DDX3X DGCR8 HLA-B ID3 IRF4 KDR KMT2D MYD88 NFKB2 NFKBIE NOTCH2 P2RY8 PIM1 PTPN6 RHOA SOCS1 SPEN STAT3 STAT6 TP53 UBE2A UBR5 XPO1

Column: pcbi.1012068.s016.xlsx-Known_driver_genes-Unnamed_21
Genes (31): ARID1A ASXL1 ATM BIRC6 CDH11 CDKN2A EML4 EPHA3 ERBB2 FAT3 FBXW7 GNAS HLA-B KDM6A KMT2A KMT2D NFE2L2 NOTCH1 NSD1 PIK3CA PREX2 PTCH1 PTEN PTGER3 PTPRD RB1 SMAD4 SMARCA4 TGFBR2 TP53 TRRAP

Column: pcbi.1012068.s016.xlsx-Known_driver_genes-Unnamed_22
Genes (36): ARID1A ARID1B ARID2 ATRX CDKN2A CDKN2C CIC DNMT3A EGFR FUBP1 IDH1 IDH2 KEL KIT MAX MED12 MET MTOR MYH11 NF1 NIPBL NKX2-1 NOTCH1 NRAS PDGFRA PIK3CA PIK3R1 PLCG1 POT1 PTEN PTPN11 RUNX1T1 SETD2 SMARCA4 TP53 ZBTB2

Column: pcbi.1012068.s016.xlsx-Known_driver_genes-Unnamed_23
Genes (30): ARID1A ARID2 ATF7IP ATM BRAF BTK CDKN2A CIC CMTR2 CTNNB1 EGFR EZH2 FLT4 KDR KEAP1 KRAS MAP2K1 MB21D2 MGA NF1 NRAS PIK3CA RB1 RET RGS7 SETD2 SMARCA4 STK11 TP53 U2AF1

Column: pcbi.1012068.s016.xlsx-Known_driver_genes-Unnamed_24
Genes (18): ARID1A ATM CDKN2A FAM135B FAT3 GNAS IRS4 KDM6A KRAS LATS1 MAP2K4 PIK3CA RNF43 SMAD4 SPEN TGFBR2 TP53 U2AF1

Column: pcbi.1012068.s016.xlsx-Known_driver_genes-Unnamed_26
Genes (24): ARID1A BAP1 BRAF CHD2 CUL3 DNMT3A ERBB2 KAT6A KDM6A KMT2C KRAS MET NF2 NFE2L2 NUP214 PBRM1 PIK3CA PRDM2 PTEN SETD2 SMARCA4 STAG2 TET1 TP53

Column: pcbi.1012068.s016.xlsx-Known_driver_genes-Unnamed_27
Genes (21): ARID1A BCOR CHD4 ERBB3 FAM135B FBXW7 HIP1 KRAS LPP LRP1B NSD1 PDGFRB PIK3CA PIK3R1 PPP2R1A PTEN RB1 SPOP TP53 U2AF1 ZBTB7B

Column: pcbi.1012068.s016.xlsx-Known_driver_genes-Unnamed_28
Genes (39): ARID2 BCL2L12 BRAF BRD7 CDK4 CDKN2A CNOT9 CRNKL1 DDX3X FANCD2 FAT3 GNA11 HRAS IDH1 KDM5A KIT KRAS MAP2K1 NF1 NRAS PBRM1 POLQ PPP6C PRKCB PTEN PTPRB QKI RAC1 RAF1 RB1 RGPD3 SETD2 SF3B1 SRGAP3 TCIRG1 TP53 TRRAP UBR5 ZFX

Column: pcbi.1012068.s016.xlsx-Known_driver_genes-Unnamed_29
Genes (14): ATRX BCOR CTNNB1 DAXX FAT4 GNAS KMT2A MEN1 NF1 PRKAR1A RB1 SETBP1 TP53 ZNRF3

Column: pcbi.1012068.s016.xlsx-Known_driver_genes-Unnamed_31
Genes (8): ATRX NF1 PIK3CA PTEN RB1 RET TET2 TP53

Column: pcbi.1012068.s016.xlsx-Known_driver_genes-Unnamed_32
Genes (11): BAP1 LATS2 NCOR1 NF2 NIN PIK3CA PTCH1 SETD2 SETDB1 SRGAP3 TP53

Column: pcbi.1012068.s016.xlsx-Known_driver_genes-Unnamed_33
Genes (11): BCOR CYLD EIF1AX GTF2I HRAS NRAS SF3B1 SMARCA4 TP53 VHL ZFHX3

Column: pcbi.1012068.s016.xlsx-Known_driver_genes-Unnamed_34
Genes (9): BIRC6 FAT4 KIT KRAS LRP1B NOTCH1 NRAS PIK3CA PTMA

Column: pcbi.1012068.s016.xlsx-Known_driver_genes-Unnamed_35
Genes (9): BIRC6 EPAS1 FGFR1 HRAS KMT2C NF1 RANBP2 RET SETBP1

Column: pcbi.1012068.s016.xlsx-Known_driver_genes-Unnamed_36
Genes (7): CDKN1A CHD4 MTOR PTEN TP53 TSC2 UBR5

Column: pcbi.1012068.s016.xlsx-Actionable_genes-actionable_genes_with_genetic_therapy_downloaded_from_TARGET_database
Genes (134): ABL1 AKT1 AKT2 AKT3 ALK APC AR ARAF ASXL1 ATM ATR AURKA BAP1 BCL2 BRAF BRCA1 BRCA2 BRD2 BRD3 BRD4 CCND1 CCND2 CCND3 CCNE1 CDH1 CDK12 CDK4 CDK6 CDKN1A CDKN1B CDKN2A CDKN2B CEBPA CREBBP CRKL CTNNB1 DDR2 DNMT3A EGFR EPHA3 ERBB2 ERBB3 ERBB4 ERCC2 ERG ERRFI1 ESR1 ETV1 ETV4 ETV5 ETV6 EWSR1 EZH2 FBXW7 FGFR1 FGFR2 FGFR3 FLCN FLT3 GNA11 GNAQ GNAS HRAS IDH1 IDH2 IGF1R JAK2 JAK3 KDR KIT KMT2A KRAS MAP2K1 MAP2K2 MAP2K4 MAP3K1 MAPK1 MAPK3 MCL1 MDM2 MDM4 MED12 MEN1 MET MITF MLH1 MPL MSH2 MSH6 MTOR MYC MYD88 NF1 NF2 NFKBIA NKX2-1 NOTCH1 NOTCH2 NPM1 NRAS NTRK3 PDGFRA PDGFRB PIK3CA PIK3CB PIK3R1 PTCH1 PTEN RAB35 RAF1 RARA RB1 RET RHEB RNF43 ROS1 RSPO2 RUNX1 SMAD2 SMAD4 SMARCA4 SMARCB1 SMO STK11 SYK TET2 TMPRSS2 TP53 TSC1 TSC2 VHL WT1 XPO1 ZNRF3
